Paper: PMC5664133
Source: Rummagene, which extracts columns of genes from supplementary tables. Genes are given as human symbols even where the study used another organism, and not in the table's order.

Column: genes-08-00283.nxml--Gene_Symbol__SNP
Genes (15): ABCA4, ABHD12, BBS5, C3, CC2D2A, CDHR1, CNGB1, FLVCR1, GRK1, GRM6, IDH3B, INPP5E, MYO7A, PRCD, WFS1
